Paper: PMC9205868
Gene lists read by software from the paper's tables and supplementary files (Rummagene). Names were converted to human gene symbols, whatever the organism studied; row order is not kept.

Column: 41598_2022_Article_13766.nxml--Groups
Caption: Table **2**  Contact angle (°), microhardness (kg/mm2), flexural strength (MPa), modulus of elasticity (GPa) and degree of conversion (%) values (mean ± SD) for the RBCsG1G2G3G4G5G6G7
Genes (6): BAG6, C6orf47, CLIC1, GPANK1, MSH5, PRB3
